Paper: PMC12777429
Source: Rummagene, which extracts columns of genes from supplementary tables. Genes are given as human symbols even where the study used another organism, and not in the table's order.

Column: 40246_2025_Article_855.nxml-Table_1-Gene
Genes (6): GAA, GBA1, GALC, CLCN1, IMPG2, RP1

Column: 40246_2025_Article_855.nxml-Table_2-Gene
Genes (19): PROM1, GAA, CYP27A1, APOE, CRB1, GBA1, DYSF, OBSL1, GALC, RP1, CNGA1, PDE6B, DYNC2H1, SPTA1, USH2A, COQ8A, ABCA4, MCM3AP, EYS

Column: 40246_2025_855_MOESM1_ESM.xlsx-Table_S1-Unnamed_3
Genes (101): ADGRV1, PDE6C, TNFRSF13C, CACNA2D2, SPG11, APTX, SKIC2, OFD1, CEP290, TMPRSS3, PRF1, GNE, WFS1, RELN, SACS, SEC23B, PIGO, CLCN1, GBA1, APOE, ADSS1, SH3TC2, PLEC, ABHD12, GAA, NCKAP1L, ATP13A2, HGSNAT, GUCY2D, IMPG2, OBSL1, MCM3AP, RBP3, CDHR1, PDZD7, ELP1, IFT140, PNKP, IFT172, IGFALS, APOB, PCCA, DYNC2H1, PROM1, POLR3A, OPA1, GALC, NMNAT1, LYST, HADHB, PKHD1, SPTA1, RHO, SYNE1, TH, PCNT, SPEG, ABCC2, CYP4V2, CNGB1, PDE6A, FANCD2, TULP1, CACNA1B, DST, NPHP4, DUOX2, LCA5, TTN, PLA2G6, DYSF, ABCA4, PIGQ, MYO7A, PCARE, SPATA7, COL9A1, CNGA1, SLC26A4, RYR3, PCDH15, CRB1, FLVCR1, RP1, CAPN3, SAG, FBXO7, IL10RA, COL6A2, NEB, CYP27A1, EYS, COQ8A, USH2A, RP1L1, SPG7, CDAN1, PDE6B, VPS13D, CDH23, CUL7
